Paper: PMC12513284
Gene lists read by software from the paper's tables and supplementary files (Rummagene). Names were converted to human gene symbols, whatever the organism studied; row order is not kept.

Column: main.nxml-Table_1-Gene_name
Genes (5): MT-ND1, MT-ND6, MT-ND5, MT-ND4, MID1
